Paper: PMC5862243
Gene lists read by software from the paper's tables and supplementary files (Rummagene). Names were converted to human gene symbols, whatever the organism studied; row order is not kept.

Column: bgx046_suppl_supplementary_table_3_6-9.xlsx-Supplementary_table_3-Unnamed_1
Caption: Click here for additional data file
Genes (19): APC, CACNA1B, DNAH5, DSPP, FAT4, IRF5, KRAS, MUC16, NEFH, OBSCN, PHF2, PIK3CA, PLEC, RYR2, SYNE1, TBP, TP53, TTN, ZFHX4
